Source: Rummagene, which extracts columns of genes from supplementary tables. Genes are given as human symbols even where the study used another organism, and not in the table's order.

Genes (38): NOXRED1 CDO1 IGFALS CPS1 PIPOX MSRA TTC36 PRR5L MST1R HR AMT HMOX1 UROC1 DPEP1 NEUROD1 MYO1H CRYL1 CRYM MIOX CNDP1 WNT3A CASR SLC2A12 TRPM1 PAPPA2 ASPA SLC16A6 L3HYPDH SLCO3A1 DGAT2 TMEM174 GLDC SLC6A20 ID1 APOA4 HINT1 HDHD5 SLC2A2
Column: mmc10.xlsx-Sheet_1-Table_S9_Results_of_correlation_analysis_of_top_50_DEGs_and_DMs

Paper: PMC12051571
